Paper: PMC12698805
Gene lists read by software from the paper's tables and supplementary files (Rummagene). Names were converted to human gene symbols, whatever the organism studied; row order is not kept.

Column: 13402_2025_1097_MOESM3_ESM.xlsx-R1_significant-GeneID; 13402_2025_1097_MOESM3_ESM.xlsx-R1_significant-GeneName
Genes (671): BTBD7, RAB11FIP1, PLS1, PHC2, RSPO1, VEGFB, TRIM56, DNAH2, GLYATL2, IHO1, CLDN20, IRGC, PODNL1, TMTC4, TMEM140, GALNT15, PPP3CC, LGALS14, TNS4, DYDC2, PEPD, MTMR2, FASTK, GRAMD2A, NDUFV3, RPGRIP1L, TMEM92, CARD18, HLF, COA6, MOB1B, PWP2, ADCY10, KIAA0586, TYW5, ERP29, SPRED1, TIE1, GABRB3, PRR11, DCAF8, RBM7, ZFP14, PTH2R, TARBP2, KIF19, AMOTL2, GFRA3, PTGER2, PTPRO, LAIR2, TRIM48, BCAT1, TMEM171, TMEM175, NCK2, TMEM35A, AKAP12, EFCAB3, SERINC1, LGALS12, LCNL1, ACVR1C, TAGLN2, MAP1S, RAET1E, VWF, GALNT12, BPI, NEXMIF, NPFFR2, VPS54, UCN2, TRAPPC3L, AADAT, GTF3C1, ENDOV, ITGAE, IFNA10, ATP6V1G3, PHPT1, EXTL2, CYTH4, ABCD2, ORC4, ZFYVE27, CGB2, HERC4, COL26A1, SECISBP2, ZNF250, TTLL10, VPREB3, SUSD2, PSMC1, RIOK1, SLCO1B1, C1orf159, UAP1, RAB3IP, NDST2, PHOSPHO2, PCDHGA11, STK31, KRT25, ZNF329, SPINDOC, ATP8A1, OR10G8, ZNF200, LILRB5, RSPO3, FABP3, MFRP, SUPT20HL2, DNAI7, CHRFAM7A, KDELR2, NLGN4Y, LRRC17, TSC1, LRFN1, UMODL1, PLEKHM3, IFI30, NR1H2, POC1B, PRR23D1, EEPD1, GPN1, SLPI, KPNA3, PRMT8, TM7SF3, GRK7, PON2, TRIP13, FCHO2, CLPS, HOXD10, SAMTOR, MRPS23, RB1, GRIK5, CELF3, TSC22D4, POU1F1, PIGT, CRIPTO, SMOC1, SNX14, RENBP, SERPINB9, LZTS2, C18orf63, ATG4A, OSTC, RASSF3, OR4Q3, GRAMD1C, GLRA3, LCE3D, FHIP2B, GSC, DYDC1, SLC25A10, WDSUB1, CRYBA2, FLYWCH2, DDR2, FGF4, PTEN, LY9, MAPK7, KRTAP5-6, SECISBP2L, ERG, PARP2, DOT1L, DHRS11, ENKUR, DCTN6, ATF7IP, PARD6G, LGALS9B, HIF1AN, VMA21, OR2B2, MZF1, TMEM266, OR1J2, FUZ, PIWIL3, CSN2, H2AC14, GORASP2, HDAC3, VPS13B, KCTD19, TBC1D10C, GEMIN6, CLPSL2, TGFB2, NUP155, RASSF9, ZNF544, LRRK2, HGFAC, SCP2D1, TSPAN19, DCP2, NNMT, SRRM3, LIN28A, CARM1, STC2, COL21A1, ALKBH8, STAM, CLNS1A, COMMD6, BOLL, MYO3A, ANKRD1, CD164L2, C1orf21, ARPIN, TRABD, ANAPC10, PLCE1, CDY2B, LRIT2, SPRED2, SPEG, DOC2A, MYMK, CAPN8, ASCC3, SDHA, TOMM6, SERPINB5, RAD51AP1, COX7A1, CRYL1, CHRM1, CST9, AMZ2, PIWIL2, ZNF565, PNPLA6, GABARAPL1, ATP5ME, CAPS, WNT10A, FAM234B, PJVK, AGMO, KIAA0319L, OR4P4, PRMT5, TVP23C-CDRT4, KIFC2, GPATCH11, DLGAP4, QNG1, ZDHHC15, MTFMT, AIFM3, UNC119B, ELOA, TM2D2, PAX4, FBXW7, PTCHD4, MRPS5, LY6H, BTC, GZMH, LCORL, CALCRL, DDI2, CCDC167, WDR75, H2AZ2, OR8G1, ZBTB5, ADGRA1, APBB3, FAM110A, ATIC, OARD1, MTMR6, TBL1X, CDH20, PLCD4, CRLS1, STEAP3, ERBIN, DNAJB9, OR9G4, LMBR1, GADD45B, FBLN2, OR52K2, NPAT, PGGHG, OR4C11, MRPS31, FLT1, R3HDML, HLA-DMA, ACTL6B, ARL2BP, METTL13, ADAMTSL5, MLH3, PCYOX1L, TENT5D, MMP15, FAM124A, DNAJC12, BRD4, CHML, SLITRK1, RAB14, HAVCR1, MRPL52, JMJD7-PLA2G4B, OAZ2, DCAF12L1, SACK1G, DNAAF9, RHOXF2B, BUB1B, C11orf98, TFCP2, PEBP4, DNAJA2, CYP2C18, PRRX2, FHL1, GIN1, SYNJ2BP-COX16, CA8, MMS22L, COPB1, TMEM253, LPAR4, DOP1A, ATP9A, CEP72, HYCC1, PCDHGC4, CDHR1, RPL10L, SH2D7, FBXO11, SSR1, ZNRD2, SOX21, NF1, KCTD20, ZBTB45, FOXN2, MCAM, SOS1, ZNF471, NXNL2, CLDN2, LRRC75A, PRSS12, IL1RAP, RBAK, SPP2, SNX2, PYM1, PIK3C2B, VSTM4, GRAMD1B, FAM171B, KPNA7, SULT2A1, SPDYC, NEUROD2, NHERF1, SLC7A9, RGS17, AP3D1, RXYLT1, ZC3H4, EML2, NOL8, LY6G5B, MTDH, HCAR1, ATP6V0C, DNAI1, TMEM151A, POPDC3, LDHAL6B, PGM5, DNAJC28, USP25, NFX1, BCCIP, DVL1, BORA, PDHA2, SAMM50, FCHSD2, C19orf38, LCE3E, TEX26, RAD23B, CAMKK2, ZNF711, AHCYL1, TLR6, HIC2, ERAP1, GUCA2A, CRP, SUMF2, ZNF774, KLF15, WDR59, SPON1, GRB14, ZNF529, DTNA, DMPK, TMEM102, DPEP2, KIF16B, LMOD2, ZFAND6, OSBPL1A, WDR89, PRPF40A, SCAND3, ARHGEF2, SPMIP6, SMARCA4, SURF1, TPGS2, IFT81, NFE2, GNRHR, CASP7, ZNF790, DUSP10, DRC11L, FHDC1, FBN3, SLC35G2, CHRND, ZNF84, KANSL1, OAT, SLC30A7, CCDC171, RWDD1, ZNF713, GDF6, UNC93A, KYAT3, ZFYVE21, COQ3, DPYSL4, FSHB, CA12, CDC50B, LCN12, CDIN1, GYPB, INPP5B, OR1L1, ZNF608, UQCRH, PTPRD, LIMD2, SPPL2A, COMMD2, RPS6KA3, TNFRSF10D, CKMT1B, OR10J5, CCDC185, USP50, CACNG1, NPY1R, IL40, PRRG2, GGA2, CD40, LSP1, AHSG, ENTPD5, ATP2B2, FKTN, TTLL11, ZCCHC17, IQSEC1, MIMS2, PSMD10, TENT5B, FNDC7, WHRN, CNIH1, SPMIP7, ACVR1, KAT8, ZNF451, TSSC4, NF2, SELENOI, TNFRSF13C, SH3D19, PHF10, GFUS, KRABD3, PCDH12, ST6GALNAC4, CLEC10A, MIPEP, CXCR1, PCDHGA8, SLC18A1, ZNF358, KAT6B, SGCZ, RTP4, SLC39A12, FAF2, ZBTB9, KLHL36, ADSS2, CYP3A5, GTF3C4, MMP10, CHD3, CEACAM18, CHRNA7, CISD3, OR2T11, ZNF749, R3HDM1, ZNF385C, TEKT5, LETMD1, ICAM3, GNPTG, REG3G, TNRC6C, OSBPL11, PLA2G4B, WASF3, ALPG, SAMHD1, CYBA, MGARP, RPS27L, OCEL1, CDK15, RALGDS, ENAM, ALDH5A1, CD160, SEMG1, CAB39L, TRIM51, UBXN2B, TDO2, C3orf52, OR52B2, NR2C2AP, GADD45A, COX14, DCST2, NLRP3, MR1, RGL3, DNAJC3, SMARCB1, ZNF699, NSUN3, TCEANC, ZNF276, UNC5A, ELP2, LRTM1, ZBTB33, DPM3, VTI1A, PRMT1, EFEMP2, RHOBTB1, THSD1, CIART, KCNE2, LHB, POLR2J3, IGSF5, FMO1, YME1L1, BRD9, STON1-GTF2A1L, VIPAS39, NUP88, PPP1R9A, GATAD2B, NRG3, MOB1A, H2AX, TMEM17, UNC45B, ZNF121, SMAD6, ENY2, XPO5, MUSK, DTYMK, SLC9C1, QTRT1, MAP2K6, NAA38, ZNF181, LGALS13, ARMH2, BPNT1, ZMPSTE24, ZDHHC21, KLF9, SQOR, KCNJ15, CSK, CYB561A3, RHOXF2, FRMPD1, KRTAP4-8, STMP1, STMND1, COMMD5, H2AC13, PLAAT2, CIAO1, TPK1, SP140L, TCF23, CIROZ, ADGRF1, BSPRY, POLD3, MAEL, TMEM70, AKAP4, IL1R1, FKBP6, TSC2, RAB11B, RSPO2, NFYA, GRHPR, PRPF19, PAEP, PDE5A, NRBP1, DPP10, LSG1, C1QTNF6, KLHL13

Column: 13402_2025_1097_MOESM3_ESM.xlsx-R2_significant-GeneID; 13402_2025_1097_MOESM3_ESM.xlsx-R2_significant-GeneName
Genes (293): SRBD1, PPP2R1B, HIGD1A, EML1, VPS18, SP7, TRADD, GJA5, HLA-DMB, DDX20, DCX, KDELR1, CCDC102A, ATN1, STMN2, EPB41L4B, RHEBL1, DEPDC4, IPMK, TMT1B, ARR3, BIRC2, FMO5, DPM1, TCAF2, PCM1, HACE1, OVOL3, OLIG2, B4GALNT2, MYH11, KCNA2, AK5, PEA15, PCDH8, HES2, CXXC1, YIF1A, DAB1, SMIM20, HEBP2, TRIM6, NF2, JMJD6, RAB6C, CFAP107, KNTC1, VASH2, FXR2, GPAA1, TBX2, POLR2M, APOC4, DYSF, MUC15, FCER2, RABEPK, ALDH1A2, NIPAL4, MDN1, DHDDS, SUCNR1, HSCB, FMR1, FGFR4, MALT1, KRTAP19-8, APC2, CTR9, PARP8, CDC123, HYKK, ATP7B, SLC7A14, FUS, EXT1, SYT14, TMEM176B, RHEX, SYCE3, TENT5C, ZNF90, ERCC1, TRIR, CEACAM3, DLGAP5, OTUD7B, SRGN, IAPP, DNAH8, PRAMEF6, C8B, EXOC1, SOCS5, CUL1, NOL4, CCDC102B, SNRNP48, PPP1R9A, CUL4B, PLCE1, MDGA1, ZRANB1, TAS2R42, IFNAR1, FAM161A, PTEN, FCHSD2, RWDD4, SPPL2A, UBE2D2, CPNE3, FHIP1B, TMEM232, BIVM, DZIP1L, CHM, MMP13, CEP95, NAA11, CUL2, PPFIA2, ARNT, PLA2G4C, DZANK1, GFI1B, SMPD1, SLC47A1, PI4K2A, PGLYRP4, GJA3, CCDC73, GPAT2, PSG2, GBP3, ZNF101, SIGLEC14, LZTS2, CYP46A1, FGR, IL1R1, ERN1, KMO, ADO, SSX4, EID2, TSC2, CPA2, MRPS31, GLDN, CASC3, CSK, WDR64, APPL1, ZDHHC6, NLRP7, C1D, CACNG8, IFT27, USP21, OR6C68, ATP6V1G3, HSPA14, TCEAL9, DDIAS, RPS7, ANKAR, RBAK, SEMA3D, SAMD12, TP53BP2, RBL2, TATDN3, NSG2, NF1, GTF2H3, GPR151, H1-5, AMOT, RANBP9, KDM5C, SYNRG, MRPS22, MAGEB10, UGT2A1, GOLT1B, ASPRV1, MPHOSPH9, PIN1, ZNF599, CYB561, UGT1A8, LSM12, ACYP2, CDH6, C8orf58, MX1, NSD1, TLCD5, OMA1, RNF19B, GNPDA2, PCMTD1, TLR5, KRTAP19-1, BRIX1, ELOVL5, C22orf15, PDE6B, IDH1, TMEM253, HAVCR1, SHISA5, RGS8, CASQ2, ERO1B, TAOK2, SMIM19, ZNF3, BRD9, SUGP1, FAM47A, MMAA, DST, FMO3, ISG20L2, SLC19A2, TOMM70, ANKRD31, CCDC18, SCAND3, MMP10, MIS18BP1, FGF13, BCL2L14, NDUFB11, DMAP1, KCNT2, ACOT4, PCDHGB7, GOT1L1, AMOTL2, C1GALT1, RBM34, ST3GAL3, MED12, OTOR, ASB5, RBM11, GSTM3, HEATR6, SEMA4B, PITPNB, IRF2BP2, FAM81B, ANKRD24, RMDN2, MATCAP2, OR2C3, SPMIP9, MFAP3, MORN1, IBSP, SLC15A2, SETD4, POLR2C, HIF1AN, TIPE2, ABCA1, SELE, ZFYVE16, COLEC12, ANXA6, FBXL19, GSTO1, KLRG1, LAMP3, SPATS1, PSG9, DAW1, ARHGEF7, SMIM9, NEBL, TSC22D1, ZNF107, FABP3, GLMP, LYVE1, RBM14, ATXN7L3B, NHLRC1, DEFB110, PCDHA11
